Paper: PMC3927889
Gene lists read by software from the paper's tables and supplementary files (Rummagene). Names were converted to human gene symbols, whatever the organism studied; row order is not kept.

Column: eva0007-0286-sd2.xlsx-Table_S4_49_common_genes-Unnamed_1
Caption: Table S1. Functional analysis performed using the receiver operator characteristic (ROC) scoring method in ErmineJ for the first three principal components (PC) of the principal component analysis performed on all experimental years.Table S2. Functional analysis performed using the receiver operator characteristic (ROC) scoring method in ErmineJ for the principal component (PC) most associated with survival (PC1 for each year) for the principal component analysis performed on each individual experimental year.Table S3. Functional analysis performed using the receiver operator characteristic (ROC) scoring method in ErmineJ for the principal component (PC) most associated with temperature (PC4 for 2007 and 2009, PC3 for 2008) for the principal component analysis performed on each individual experimental year.Table S4. Annotation and gene function information for the 49 differentially expressed microarray features common between population and species
Genes (27): AP3S1, ATP1A1, C5orf15, CARM1, CIRBP, COX6B1, CRELD1, EEF2, EIF4A2, EIF4ENIF1, FKBP10, HSP90AA1, HSP90AB1, IDH3B, MAP3K14, MPDU1, PARK7, PGGHG, RPL32, RPL36A, SCFD1, SELENOW, SERPINH1, SRSF2, SRSF9, ST6GALNAC6, ZBTB46
